Paper: PMC6599165
Source: Rummagene, which extracts columns of genes from supplementary tables. Genes are given as human symbols even where the study used another organism, and not in the table's order.

Column: main.nxml--TARGET
Caption: (Qiagen, Valencia, CA) reverse-transcription polymerase chain reaction (RT-PCR) gene expression array (Figure 4E and **Supplementary Table 2**)  Raw Data PCR Array of H pylori–Infected Gastric OrganoidsC5C5AR1ACKR2CCL1CCL11CCL13CCL14CCL15CCL16CCL17CCL18CCL19CCL2CCL20CCL21CCL22CCL23CCL24CCL25CCL26CCL27CCL28CCL3CCL4CCL5CCL7CCL8CCR1CCR10CCR2CCR3CCR4CCR5CCR6CCR7CCR8CCR9ACKR4CCRL2CKLFCMKLR1CMTM1CMTM2CMTM3CMTM4CX3CL1CX3CR1CXCL1CXCL10CXCL11CXCL12CXCL13CXCL14CXCL16CXCL2CXCL3CXCL5CXCL6CXCL9CXCR1CXCR2CXCR3CXCR4CXCR5CXCR6ACKR3ACKR1FPR1GPR17HIF1AIL16IL1BIL4CXCL8PF4V1PPBPSLIT2TLR2TLR4TNFTYMPXCL1XCL2XCR1
Genes (28): CCL1, CCL14, CCL15, CCL17, CCL18, CCL19, CCL2, CCL20, CCL21, CCL22, CCL26, CCL28, CCL5, CCL7, CX3CL1, CXCL1, CXCL10, CXCL11, CXCL12, CXCL16, CXCL17, CXCL5, CXCL8, CXCL9, IL16, PF4, PPBP, XCL1

Column: main.nxml--Target
Genes (84): ACKR1, ACKR2, ACKR3, ACKR4, C5, C5AR1, CCL1, CCL11, CCL13, CCL14, CCL15, CCL16, CCL17, CCL18, CCL19, CCL2, CCL20, CCL21, CCL22, CCL23, CCL24, CCL25, CCL26, CCL27, CCL28, CCL3, CCL4, CCL5, CCL7, CCL8, CCR1, CCR10, CCR2, CCR3, CCR4, CCR5, CCR6, CCR7, CCR8, CCR9, CCRL2, CKLF, CMKLR1, CMTM1, CMTM2, CMTM3, CMTM4, CX3CL1, CX3CR1, CXCL1, CXCL10, CXCL11, CXCL12, CXCL13, CXCL14, CXCL16, CXCL2, CXCL3, CXCL5, CXCL6, CXCL8, CXCL9, CXCR1, CXCR2, CXCR3, CXCR4, CXCR5, CXCR6, FPR1, GPR17, HIF1A, IL16, IL1B, IL4, PF4V1, PPBP, SLIT2, TLR2, TLR4, TNF, TYMP, XCL1, XCL2, XCR1
